Paper: PMC11638740
Gene lists read by software from the paper's tables and supplementary files (Rummagene). Names were converted to human gene symbols, whatever the organism studied; row order is not kept.

Column: mmr-31-02-13411.nxml-Table_II-Gene
Genes (9): GMDS PCCB MGAT4A GYS2 SMS GCNT3 SUOX SRM QDPR

Column: Supplementary_Data2.xlsx-289_Target_genes-symbol
Genes (285): TTC9C HES2 PPP1R2 PPWD1 COL9A2 SDE2 KBTBD12 EIF3L FRRS1L PRR13 ULK2 JADE3 SPAST TMEM59 SMARCD1 CASTOR2 RPL18A IGF1R PLEKHG3 MORN4 EIF3H MGAT4A CNBP CHST1 ZNF845 CBX6 PCBP1 CNNM2 NOL9 FADS6 ATXN1 BAZ2A CCND1 NCAM2 EPRS1 TIMCC TMPRSS12 CERS4 ZNF417 ABITRAM ZNF766 ZBED3 MOCS3 ICOSLG CREBZF RBM38 DUSP8 ZNF394 CLASP1 KLHL26 GLP2R PRNP MRNIP ZBTB33 ASPA DPPA4 ATP5MJ RBM28 MYO5A RSRC2 KLLN KLF13 FOXP4 PRAG1 RSRC1 HNRNPA1L2 ZDHHC18 TRMT9B NUS1 SUOX NSD2 OTULINL PLEKHG2 CAB39 SCRG1 MRPS10 TRMO ABL2 H2BC5 IP6K1 HOMEZ GABRB1 ABCG8 CCDC9B ORC4 PPIC DFFA GMDS TASOR SLC10A6 ESF1 C6orf132 DNAJC24 ZNF704 ZNF699 RBMS2 LRIG2 WRN MICB UBE2K ARIH1 ZNF500 NUDT19 ZNF860 DDX19B TENT4A HLX NUFIP2 ZNF548 TSPAN15 BRIP1 ZNF124 TERF1 PPP1R3G RHOG GCNT3 CLCC1 ZNF250 ARF6 XTBD1 EEF2K CXCL16 FAHD1 ZNF449 LONRF2 BMP3 FOXK1 ZBTB3 PPP1R15A FAM241A POU3F3 MTURN MTMR12 LMNB2 TGFBR1 ZNF674 RIF1 GPRASP3 ZNF451 ZNF175 VTI1B DISC1 RILPL1 ENTPD5 IFT54 GPR37L1 HDGFL2 ZNF737 NFAT5 CRAMP1 TESPA1 C11orf98 ATP6V1E1 RHOA CLSPN SLC8A1 NSUN3 C17orf75 CDK19 CDC42EP4 HARBI1 RBM7 TRIM72 ZNF641 GEN1 SPTY2D1 PELP1 PPM1L CYP20A1 LPAR2 ATAT1 PLCE1 PAPLN ZNF891 HMGA2 FERMT2 ZMYM1 EBNA1BP2 MTMR3 EPM2AIP1 LTBP2 TRIM63 ZNF490 ABCC2 IBA57 RAD51 VEZT E2F8 FDXACB1 TDRKH SLC35E2B SMS CCDC77 PPP1R26 ACTRT3 MAP3K9 TNNI1 CLOCK MYOM2 NCKIPSD XKR4 UBE2Z MYH9 RAP2B FBXO48 SRRD TMEM167A SPCS3 ERN1 PATJ SRM ERGIC3 TSEN34 CLPTM1 PCCB NFASC IRAK4 RANBP6 TGFA CBFA2T2 ZNF726 GOLGA8A SENP5 LCOR XIAP RAB36 PDZD8 MAPK1IP1L GYS2 PGBD4 CLIP1 CDC14B NOA1 SLC16A7 ZNF117 SLC35F6 DMKN RCSD1 GOLGA3 RASA4 ZNF549 TBX15 PCF11 MORC1 GNB2 VPS53 QDPR ZNF681 CERT1 EI24 NUP205 NXPE3 ATP1B4 ZYG11A SNRPD3 DPP9 MRPS23 SDHAF1 ZNF554 KLHL42 CKAP2 IRF2BPL HAVCR1 ZNF607 SIGLEC14 PAPPA SYT15 RAB33B PLXNA3 TOR4A EMP1 OSBP2 GREB1 ARHGAP29 TGS1 RBPJ ZNF570 NR3C1 HINT1 IRGQ TNKS2 CLDND1 MFAP3 SPEM1 LILRA2

Column: Supplementary_Data2.xlsx-289_Target_genes-embl
Genes (275): CLSPN VEZT TTC9C ZNF845 DPP9 CRAMP1 PPP1R2 PCF11 PLXNA3 RAB36 ZNF570 COL9A2 CBFA2T2 SPTY2D1 PCCB MFAP3 CBX6 PDZD8 MORC1 HES2 PLEKHG3 TERF1 DMKN ZNF490 KLHL42 MORN4 GMDS SCRG1 RIF1 UBE2K GOLGA3 CYP20A1 SLC16A7 SDHAF1 TNNI1 ABITRAM SRM TMPRSS12 IBA57 RBM7 SNRPD3 PCBP1 HDGFL2 ZNF674 PELP1 LONRF2 KBTBD12 C11orf98 PPP1R15A MRPS10 NSUN3 ATXN1 IRGQ SLC8A1 CCDC9B RILPL1 MAP3K9 SPEM1 FAHD1 ZMYM1 ZNF449 ZNF766 TGFA IFT54 MYOM2 JADE3 HINT1 ORC4 PAPLN TENT4A ULK2 ABCG8 DPPA4 CNNM2 XIAP ARHGAP29 CLOCK LTBP2 ZNF394 LMNB2 ACTRT3 FOXP4 RCSD1 NUFIP2 ERN1 BAZ2A VPS53 ZBED3 CREBZF EIF3H NFAT5 TGFBR1 NUP205 RBMS2 KLLN NCAM2 NSD2 IGF1R CLASP1 CLIP1 LPAR2 ZNF175 CCND1 SUOX FRRS1L MYH9 CLDND1 RSRC2 HLX CAB39 SYT15 C6orf132 WRN NOL9 NUS1 FAM241A ZNF704 RBM38 QDPR GOLGA8A EPM2AIP1 CCDC77 E2F8 MAPK1IP1L FERMT2 EPRS1 IRAK4 RASA4 DISC1 RHOG DFFA PAPPA ZYG11A ZNF737 FBXO48 LRIG2 NOA1 MOCS3 ZNF250 POU3F3 ATAT1 NUDT19 PATJ TRIM63 SLC10A6 EMP1 RBM28 TESPA1 MGAT4A ZNF860 PPWD1 XKR4 ZNF451 PPM1L MYO5A SMARCD1 SMS GABRB1 SLC35F6 OTULINL ZNF548 ZNF500 ARF6 SIGLEC14 H2BC5 HARBI1 PRR13 KLHL26 TMEM167A TSPAN15 ASPA PPP1R26 CLPTM1 ZNF726 ESF1 TNKS2 RAD51 CDC14B PGBD4 TGS1 IRF2BPL LCOR FADS6 ZNF417 VTI1B GLP2R EBNA1BP2 MRPS23 TBX15 ATP5MJ ZNF891 BRIP1 TRIM72 MTMR3 MTMR12 SPCS3 XTBD1 HMGA2 DNAJC24 CHST1 RAP2B BMP3 HNRNPA1L2 HAVCR1 ZNF549 RANBP6 RPL18A MTURN EIF3L ZNF554 GYS2 PPP1R3G ARIH1 ICOSLG UBE2Z TMEM59 TASOR ZNF681 DDX19B GNB2 RBPJ ENTPD5 NCKIPSD OSBP2 EEF2K CERS4 ATP1B4 NFASC SPAST CLCC1 SENP5 ATP6V1E1 GEN1 FDXACB1 ZBTB33 ZNF699 ABL2 FOXK1 ERGIC3 NXPE3 TRMT9B C17orf75 CDK19 PPIC CKAP2 GREB1 GCNT3 PRNP SDE2 CDC42EP4 CERT1 PLCE1 RAB33B TIMCC CASTOR2 RHOA EI24 SRRD TOR4A TDRKH IP6K1 RSRC1 TRMO ZNF607 PLEKHG2 CNBP ZNF641 CXCL16 ZBTB3 ZDHHC18 ABCC2 PRAG1 GPRASP3 ZNF124 NR3C1

Column: Supplementary_Data2.xlsx-1717_Metabolism-related_genes-Gene
Genes (1692): CHST9 CYP8B1 CRPPA DPAGT1 ELOVL7 SIRT4 PDE7A PLCB3 DBT ALDOC POMK AK6 RRM2B SPTLC3 BAAT CMAS BST1 NME1-NME2 NDST4 AKR1A1 MGAT4A CHST3 GPAT4 PLPP2 CHIA HSD17B6 ACO1 MECR NDUFA9 HSD11B2 UGT2B7 PDXK UQCRHL SETD1A PIGY CSAD GPX6 ADH1B MT-ND6 POGLUT1 AK4 GSTA3 MGLL NDUFB8 SARDH PLA2G4C AUH INPP5K CYP2A7 PFKP ALDH3B1 ATP6V1E2 IDNK CYCS DSE PIK3CB ACSS2 OXCT1 KYAT3 G6PC3 GALNT13 PLCH1 PFKL NDUFA5 APIP PI4KA AHCYL1 GLUL ASRGL1 ATP5F1A SGMS1 AWAT2 AARS2 UGDH IDH3B P4HA3 ELOVL4 GSTM5 PRXL2B AKR1B1 ALDH1A1 PIGU GDPD1 ETNK1 CYP2A13 BPNT2 GPAT2 ADCY4 FH OXCT2 HSD17B4 ISYNA1 ACOT8 AGPAT5 ACOT12 ATP5F1D GLA GAMT UGT1A3 FUT6 INPP5F GALNTL6 GSTP1 CYP19A1 DDO CYP26C1 AZIN2 ST6GALNAC3 PLA2G6 NME1 GNE ACSM3 DAO DPYD GRHPR DTYMK CMPK2 PIGF LCAT PDE4C MAT1A PAFAH2 PIPOX FMO5 CYB5R3 GUCY2F GANAB MT-CO2 DGKK PGP GCAT UPP2 AANAT DGKA CDA AOC1 MGAT4B CPOX GMPPA HTD2 UGT1A8 MTR AGA PCYT2 ALG2 MGST1 ST6GALNAC1 PDE1A PPA1 FUT5 PCYT1B AK2 PIGL HACD4 DOLK DNMT1 IDO1 LIPT1 ALOX15B ENGASE ECHS1 PI4K2A SUOX GSTA2 B4GALNT3 MAN1A2 DHRS11 HAO1 UPB1 IMPA1 HCCS HARS1 AK9 UGT2A2 B3GNT5 ACSM4 PIGZ GADL1 ST3GAL1 HSD17B1 PTGES3 GSTZ1 UQCR10 B4GALT5 GALNT9 ENTPD1 ACYP2 A4GALT UGCG INPP4A AASDHPPT ST3GAL6 PCBD2 PYCR3 CH25H NDST1 MOCS2 AADAT INPP4B ACSL6 UGT2A3 SIRT5 MT-ND1 MGST2 ALG12 SEPSECS ME3 GPD1 CA5B CA7 IDS CP AGPS ASMT FUT4 PLCH2 NMNAT2 SDHA MOCOS AMDHD1 SCD5 HYI EPHX1 VKORC1L1 GCSH ATP6V0E1 ACOX3 GALNTL5 ATP6V1B2 UGT2B28 MBOAT7 SUV39H1 CHKA FCSK TK1 NME7 SETD1B BBOX1 ADCY10 IL4I1 B4GALT4 MGAT3 UGT1A5 GPAT3 ENPP1 EPRS1 DCK B4GAT1 PNMT GXYLT2 COXFA4L2 ATP4B ADSS2 CYP4F3 B3GNT4 ATP6V1C2 HYKK OGT PDE6B PIGB SMOX MAT2B DNMT3A INPP5D UXS1 ATP5MC2 COX15 PTGS1 PCCA PRPS2 TCIRG1 DGKE HKDC1 SULT2B1 AHCY NDUFV2 GBA1 CNDP1 PDE6A NDUFA7 LDHAL6A VNN2 MT-ND5 PDE6C ASH1L NDUFB10 FUT3 RBKS SCLY AKR7A3 MAOB GLUD1 NNMT FARSB GMDS ACLY ALOX12 KMT2D SQLE GALC CYP1A1 NT5C1A HGSNAT GLS ADPGK ENTPD4 NAT1 ADCY2 PYGM GYG1 NAGS FBP1 COQ5 NSD1 CPT2 SRM LDHB CAT RPE PGM1 CYP2C8 AK7 TPH2 PHOSPHO1 SEPHS1 GLYCTK TKT PYCR2 EZH2 MT-ND4 MAN1A1 GOT2 SETDB2 PNPLA6 GSTA4 ALDH3A1 CYP2J2 NDUFA3 FDFT1 ENPP6 PDE3B AMY1C ELOVL5 GK2 TMLHE KHK GAD1 CERK UGT1A4 PTS MT-ND3 CHAC2 LPCAT2 NT5C3B LPIN3 ENOPH1 NDUFB6 PYCR1 GBA2 B3GALNT2 OGDHL ATP6V1B1 PIGG CNDP2 FNTB ATP6V1C1 IMPDH2 FBP2 POFUT2 CHST10 IDI2 CRYL1 HPD ALG5 DHDDS PPCDC CARS1 THTPA NUS1 TAT AKR1C4 PEDS1 B3GNT7 CA3 OCRL GALNT4 CARNS1 UROC1 GALM DGAT2 DHDH PDE6D PAFAH1B3 VARS1 RCE1 MRI1 GSTM1 UGT2B15 MMAB CBR1 PAPSS2 MAN2B2 PDE4A BLVRA SARS1 GPLD1 TYRP1 B3GNT6 B3GAT1 HDDC3 GUK1 FARSA PIP5K1C PPT1 MANBA APRT G6PC1 STT3A CKB HS6ST2 ALPL GDPD3 HSD17B3 PFKFB2 CA12 GAL3ST1 NEU1 ADI1 CHST15 PPCS DHTKD1 PPT2 MTMR4 MGAM2 AMD1 AGPAT4 ST8SIA1 MOGAT1 NDUFB3 B3GALNT1 AMACR ADCY7 QPRT SRD5A2 NT5C3A PDE8B PHOSPHO2 NOS2 CMPK1 POMGNT1 OTC GNPAT DGKG PLPP5 DEGS2 GCNT4 SC5D ARSA ATP6V1A ENPP3 CYP11B2 DHRS4 ME1 SETD2 ADCY1 ACSF3 NEU2 UGT2B17 ADCY5 PIK3C3 CKM HK1 PMM2 ATP6V0A4 TMEM86B PDHA2 DGKZ NDUFS4 PLA2G1B UGP2 SI PIGO PANK1 NDUFS1 PEDS1-UBE2V1 SACM1L PGK2 LYPLA1 GGCX PLA2G4A SMYD3 SRD5A3 FUCA2 ACSS3 UQCRH AGPAT2 PIGW FOLH1 A3GALT2 PGS1 MT-CO3 ABO HPGDS CPS1 ALDOB TPMT COX4I2 ATP5PO FUT9 NME6 AGK GMPPB ATP6V1D FUT2 NDUFS3 CHKB QRSL1 THEM4 MTMR2 RPE65 B3GAT3 RETSAT ACSL3 PLCB4 GUCY1A1 HADHA TKTL1 LIPC SMS VARS2 ENPP2 SRD5A1 NDUFV3 PIGP CD38 ALG8 HMOX2 MAN1B1 AMT HYAL3 UGT1A6 CHSY1 SOAT2 SHMT1 CYP3A7 NUDT2 PNLIPRP2 ADH7 SETDB1 UQCR11 PLCD4 KMT5B PLB1 HDDC2 TKTL2 CYP2C9 IDO2 COASY ST6GAL1 TPO CYB5R5 SGMS2 CHST1 GALNT10 LDHD ASAH2 MCEE MPPE1 GYG2 GGPS1 ALDH7A1 B3GNT3 PLD3 BCO1 PEMT ENO4 GPX5 PRODH MTMR7 GUCY1B1 ALOX15 NTPCR FPGS SDS LAP3 PLCD3 GGH HK2 KARS1 DHCR7 DBH DMGDH FIG4 PNP MTHFS PLA2G12B MAN2A1 PIGX ABHD14A-ACY1 CYP27C1 L3HYPDH SETMAR RARS2 RDH11 ACER2 GALNT14 CYP2D6 PLOD1 PNPLA2 CKMT1A ATP5MC3 PSAT1 PIK3C2G UMPS MT-CYB NNT FUT8 AK5 TRNP1 CERS6 ME2 IVD GDA RDH12 ACSL5 LYPLA2 ATP5MG ELOVL1 PANK3 TARS3 ENO1 DOT1L ACYP1 UCK2 LDHC ATP6AP1 MPO GALNT5 LARS1 BHMT2 GSR NAGLU NDUFS5 GGT6 COQ6 CYP2B6 GXYLT1 ADK RPN1 GATB WARS2 ST8SIA5 NDUFB11 CBS GBGT1 NDUFB4 MINPP1 GLS2 GUCY2C CHST7 HSD17B8 NADSYN1 FKTN CYP2F1 ACADS DCXR NPR2 ALG9 NSD2 CYP4F8 LIPF PMVK GLUD2 PI4KB ALG1 DLST FMO1 GAD2 NDUFB5 UGT1A10 MVD XYLT2 DARS1 NDUFS7 TXNRD1 PPAT GNMT HAO2 ENPP4 GSTM3 DPM1 SDR16C5 FUT1 SLC33A1 MTHFD2 COX7A1 AOX1 PLA2G2E ATP6V0B SMPD4 CPT1B AK1 LPGAT1 ACY1 P4HA2 PHGDH CYB5R1 UST NUDT9 ECI1 PDXP NAMPT CBR3 RPN2 ATP6V1H NOS1 ADO CPT1A RRM1 ST3GAL5 HSD11B1 SEPHS2 CYP2C18 CYP39A1 HMGCR GPX8 MT-ND2 GK HS6ST1 UGT2B4 SIRT3 SDHB GPCPD1 ALG10B DCTD IMPA2 PIP4K2A KMT2E NADK SRR B4GALNT4 RXYLT1 ST6GALNAC6 ACSL4 PDE5A LARS2 LRTOMT GLCE MGAT5B CDO1 PSAP PDE1C HPSE DGKI MGAT5 SCD UGT2B10 DPM2 ETHE1 NUDT5 NARS1 IDH2 ACAD8 GUCY2D COQ7 TPH1 B4GALT2 GPAM UQCRFS1 SHMT2 HMGCS1 SDHC UPP1 GLB1 KMT5C HLCS AGPAT1 PRDX6 ENPP7 NDST2 RDH13 ADH6 ENTPD2 CHST14 DGKD ELOVL6 AGMAT KMT2C ADH1C BTD PLD2 TALDO1 CERS4 PCYT1A DHCR24 FAH ST6GAL2 MGAT1 ACER3 GCK XDH IDH3G ALOX5 ACSM1 DNMT3B PLCZ1 HACD3 FADS2 PLA2G7 MGST3 PDE1B ATP5F1B NPR1 UAP1 ADA ASPDH FDPS PIGA PRODH2 B4GALT1 HSD3B1 SELENBP1 DGKQ HACD1 BDH1 PIGT FMO2 GALE SPHK2 PC ALDH1A3 CHAT NDUFB1 CDIPT SARS2 MARS1 ACOT1 ENTPD5 ACSS1 DDC AGXT2 DGAT1 CYP1B1 ACSM5 PCCB STT3B DHRS9 NDUFB9 COX7B HMOX1 MTMR14 NADK2 COX4I1 CHPF RDH5 PLCG2 GPHN VKORC1 NDUFAB1 CKMT2 NQO1 ABAT ACAA1 LFNG GATM PLOD2 LSS PGM3 HSD11B1L PAPSS1 COX17 DEGS1 CKMT1B PGM2 GALNT6 MCAT QARS1 EHMT1 ENTPD8 PLA2G2A OPLAH NDUFB2 MTFMT GOT1L1 PTDSS1 DHFR MAN2A2 NUDT12 CYP11B1 CA6 SOAT1 NME2 PDE3A PLA2G4F CA4 HGD GMPS GNPDA2 NUDT16 AGXT ENOSF1 PTDSS2 ASS1 NMNAT3 UQCRC1 THEM5 FAHD1 FXN ATP6V1G1 EXTL3 PLCB2 UCKL1 DAD1 HEXB QDPR MTM1 GBA3 FARS2 PDE11A UGT1A7 HAL PIK3CA AGPAT3 NDUFV1 NSD3 PLPP4 PLD1 B3GALT2 ACSBG2 ALDH3A2 NME3 GALNT7 TST HSD3B7 LRAT MIF NDUFC1 CA2 GPT2 ITPKB GSTK1 HNMT GCNT3 SUCLA2 ALDH1L1 NANS SYNJ2 NT5E GGCT MSMO1 BPGM HMGCLL1 PDHB NPL MPST TH PDE4D CHST6 ACSM6 ACSM2B BPNT1 CYP1A2 COX10 OAT GPX4 GUSB CYP4F2 KMT2A PRDM16 ACOT2 DHODH LIPG GCLC MAN2C1 YARS1 MAN1C1 LBR PLPP1 ADCY3 ALPG EARS2 GSTO1 HSD17B7 SGPL1 ATP5PB MIOX OXSM SAT2 FKRP ENO2 DGLUCY PLA2G10 CA14 PDE7B CYP2U1 GAPDH HOGA1 CTPS2 PIGV LARGE2 HAGH ALDH4A1 GLDC RDH8 ASPNAT SLC27A5 MOCS1 ATP6V0D1 ACOT7 ITPK1 LIPT2 LANCL1 EPHX2 GNS CERS5 GALNT2 HS3ST2 ADH4 GLO1 MPI TM7SF2 COX8C LALBA GCNT1 UROD UGT2B11 PLCG1 MOGAT2 AMY2B PRPS1L1 CYP24A1 AMY2A SGPP1 PNLIPRP1 CYP27B1 FADS1 HARS2 HS3ST1 ATP5F1C ADSL PAFAH1B2 PLA2G2C B3GAT2 NAT8 GSTT2B PFKFB3 PDE10A FUCA1 IMPDH1 CARS2 CTPS1 L2HGDH PLA2G4D CYP2E1 GPI CYP2D7 AASS HS2ST1 GGT1 CERS3 UQCRC2 B3GNT2 AFMID PGLS ADCY9 TARS1 ALDH1B1 PLA2G3 MTHFD1L MTAP CA13 NT5C MT-CO1 GCH1 NEU4 NT5C1B HEXA GPAA1 ACMSD ALDOA ALDH18A1 MCCC2 HIBADH CYP7B1 MTHFD2L ST6GALNAC2 MTMR8 B3GALT4 CYB5R4 PIP4K2B PLA2G4E PRDM7 HADHB ALG3 AKR7L INPP5B MDH1 EHHADH ATP6V0E2 LARGE1 INPP1 PRDM9 PGM2L1 SIRT6 POMGNT2 ALPP PLA1A HPRT1 SELENOI XYLT1 COX6A2 LDHAL6B SETD7 GALNT12 CHPT1 NDUFS2 ALDH1L2 HS3ST5 AOC2 PIGM ALG11 DCT PRDM6 ACAT1 C1GALT1C1 MTMR6 LIPA NDUFA12 PIGQ MARS2 ATP6V1G3 MT-ND4L ENTPD3 HYAL1 PIGK GALNT17 PARS2 COX6B2 GALK1 DOLPP1 ENO3 H6PD NDUFC2-KCTD14 GALK2 MTMR1 BHMT G6PD CYP46A1 CANT1 CARNMT1 UGT1A1 INPPL1 ATP12A UQCRQ SPAM1 B4GALT6 CA1 COX7A2 PDE9A PNLIP COX6C LCT SMPD2 HSD17B12 SIRT7 ACOT4 ALDH1A2 B3GALT5 PRPS1 HYAL4 ASNS PYGL ACAT2 MAN2B1 TYMS PPA2 NDUFA6 GFPT1 HMGCS2 BCAT1 CHST13 PIKFYVE KMT5A DGKB MMUT SIRT2 COX11 DGUOK POMT1 AHCYL2 MTMR3 FUT7 PCK1 COMT SGPP2 ST6GALNAC4 SULT1E1 CA9 PISD SPR ATP6V0A2 ATP6V0D2 UQCRB SMYD2 ST6GALNAC5 CAD PIK3C2A ACER1 RDH16 MAT2A CSGALNACT1 ATP5F1E GFPT2 TXNRD2 INPP5J PHYKPL SAT1 DPM3 PLA2G2F SYNJ1 B4GALNT1 GSTT2 PAH PFKFB4 ASPA ATP5MF PDE6H TECR PLOD3 RPIA RIMKLB IDH3A ICMT ZMPSTE24 ST3GAL3 NME4 CYP21A2 PIK3CD IDUA C1GALT1 SMPD3 MECOM GYS1 PTGS2 SDSL IPMK PIP5KL1 ALDH5A1 ODC1 PGD AK8 CA5A CDS2 ADH1A PPOX CBR4 HPSE2 PIGC COX5B COX6A1 TREH GPX2 PIGS NDUFC2 IPPK CHST11 UGT8 GMPR ACP5 MTHFD1 FLAD1 ACADSB ASL ALAD TPI1 TDO2 LPCAT1 LPCAT4 ACACB RGN PNPLA7 PTGES2 CYP3A5 ACADVL TIGAR AMY1A PIGH TYR HMGCL NAGA CHAC1 LCLAT1 AOC3 ACSBG1 CYP2S1 UCK1 GSTM2 AKR1D1 NMRK1 ALLC PIP5K1B MVK ATP5PD GAA GNPDA1 KYNU CHIT1 GALNT15 B4GALT3 AACS AKR1C1 CDS1 TXNRD3 MGAM HACD2 NSDHL PAFAH1B1 GALNS MTHFR PIK3CG ATP5MC1 ARSB HEPHL1 GYS2 ACP1 PLA2G4B CERS1 ALG6 NDUFA2 ACSL1 DHFR2 PGK1 COX6B1 PLA2G5 SGSH GPX7 TUSC3 MBOAT2 AGL AKR1C2 DERA ATP6V1G2 VNN1 KL LPIN1 LPIN2 IDH1 HADH ACOX1 CYP51A1 HS3ST3B1 GALNT16 OLAH NDST3 FECH HIBCH HSD3B2 YARS2 POC1B-GALNT4 CYP11A1 RFNG RARS1 PMM1 EBP PNPLA3 ADCY8 ALG10 HMBS GMPR2 IDI1 ADA2 INPP5E ATP6V0C BCKDHB AKR1C3 STS POMT2 GALNT11 GALNT1 EXT1 MGAT4D CYP7A1 PTGDS CEL GFUS LPL KYAT1 GPX1 XXYLT1 NARS2 MCCC1 PIGN CES2 GSS ST3GAL4 ATP5PF ASAH1 CHST2 ACADL UGT1A9 NDUFB7 ACSM2A FASN COQ3 SMPD1 LIAS NDUFA10 GCLM CYP27A1 CS TBXAS1 DUT SORD TAFAZZIN GGT7 ATIC DPYS ACO2 ASMTL NAPRT COX7C ACP2 MOGS ST20-MTHFS BLVRB GPD2 ALG13 GARS1 HYAL2 ADSS1 CYP2C19 SCP2 GLYAT NEU3 ALAS2 B3GALT1 GSTM4 RRM2 B3GLCT PSTK PNPO SPTLC2 TKFC ETNK2 ALDH2 ALDH6A1 NFS1 CTH PLAAT3 PIP4K2C MAOA GUCY1A2 CHST12 MOGAT3 COX7B2 ACADM PTEN MGAT2 RIMKLA PDE6G LPCAT3 CERS2 NIT2 NT5C2 PNPLA4 ACAA2 PGAM1 CRLS1 MGAT4C EOGT PCBD1 GGT5 AARS1 UAP1L1 EHMT2 ECI2 NT5C1B-RDH14 GBE1 HDC NMNAT1 GALT ADPRM COQ2 JMJD7-PLA2G4B BCKDHA AKR1B10 MT-ATP8 SPTLC1 GPX3 HS6ST3 PTGES ANPEP ADH5 GOT1 ARG2 ALAS1 PNLIPRP3 PDSS1 CHSY3 C1GALT1C1L ALPI ACOX2 PLD4 ALDH8A1 UGT2A1 ALDH3B2 FMO4 ADCY6 SULT2A1 CYC1 AKR7A2 BCAT2 PLCB1 SIRT1 PFAS AMDHD2 HSD17B2 CYP3A7-CYP3A51P ITPKC DHRS4L2 WARS1 FMO3 P4HA1 PTGIS PGAP1 GNPNAT1 ENTPD6 CHST8 COX5A DCTPP1 RDH10 PDSS2 NOS3 ATP4A PDE2A PSAPL1 PFKFB1 CYB5R2 NDUFA8 KMT2B TXNDC12 INMT IARS1 CAMKMT AMPD2 ATP6V1F RFK CHPF2 ECHDC1 GAPDHS DLAT PSPH MDH2 COLGALT2 HEXD EXTL1 MT-ATP6 ITPKA GCNT2 DDOST PYGB MFNG IARS2 NANP NDUFS6 MBOAT1 AMPD1 UROS GSTO2 INPP5A PLCE1 PLA2G15 SUCLG2 DLD CHDH EZH1 ELOVL2 GALNT3 COX7A2L SQOR ST3GAL2 PLCD1 GSTA1 PGAM4 ATP6V1E1 NDUFA1 URAD TYMP HAAO CEPT1 NAT2 DARS2 CPT1C PKM GALNT8 PDE4B SMYD1 HEPH TK2 PIP5K1A FTCD PLPP3 NDUFA13 ALOX12B TPK1 CES1 PDE8A LTA4H PAICS CHST4 PCYOX1 ACACA PLA2G12A AK3 PIK3C2B ALG14 ACHE B3GALT6 FPGT LTC4S GART LHPP CYP2A6 NT5M ELOVL3 KDSR HK3 PKLR GPT CYP26B1 GSTA5 COXFA4 PGAM2 GALNT18 NDUFA11 ITPA EXT2 PRUNE1 SUCLG1 ATP5ME GATC PANK2 G6PC2 BDH2 LDHA SPHK1 TARS2 XYLB GCDH ETNPPL ARG1 KMO MLYCD ALDH9A1 ATP6V0A1 RENBP PLA2G2D CYP3A4 AMY1B CSGALNACT2 NAGK CYP2R1 GSTT1 DGKH NMRK2 AMPD3 B4GALT7 GANC DHRS3 PI4K2B FHIT CYP26A1 PCK2 CYP2W1 OGDH SDHD HSD17B10 RPEL1 EXTL2 PFKM NDUFS8 PRDM2 FNTA CA8 PDHA1 COX8A SUV39H2 CYP17A1 COLGALT1 POFUT1 GPD1L HS3ST3A1

Column: Supplementary_Data2.xlsx-Drug_prediction-GeneSymbol
Genes (10): MGAT4A GCNT3 GYS2 PCCB QDPR SMS GMDS SRM ATP6V1E1 SUOX
